Paper: PMC7657349
Source: Rummagene, which extracts columns of genes from supplementary tables. Genes are given as human symbols even where the study used another organism, and not in the table's order.

Column: 13046_2020_1750_MOESM6_ESM.xlsx-Sheet1-Table_S1_GSE68029
Caption: aligned with the 668-known kinase-encoding gene symbols. As is shown in Fig. 1a and **Supplementary Table 1**  Additional file 6: Supplementary Table 1. The differentially expressed kinases in GSE68029
Genes (530): AAK1, ABL1, ABL2, ACVR1, ACVR1B, ACVR1C, ACVR2B, ACVRL1, ADCK1, ADCK2, ADCK5, ADK, ADPGK, AK1, AK2, AK3, AK5, AK7, AKT1, AKT2, AKT3, ALK, ALPK1, ALPK2, ALPK3, AMHR2, ATM, ATR, AURKB, AURKC, AXL, BCKDK, BCR, BLK, BMP2K, BMPR1A, BMPR2, BMX, BRAF, BRD2, BRD3, BRD4, BRDT, BTK, BUB1, BUB1B, CALM1, CAMK1, CAMK1D, CAMK1G, CAMK2A, CAMK2B, CAMK2D, CAMK2G, CAMK2N1, CAMK4, CAMKK1, CAMKK2, CASK, CDC42BPA, CDC42BPB, CDC7, CDK10, CDK2, CDK4, CDK5, CDK5R1, CDK6, CDK7, CDK8, CDK9, CDKL1, CDKL2, CDKL3, CDKL5, CDKN3, CERK, CERT1, CHEK1, CHEK2, CHKA, CHKB, CHUK, CILK1, CKB, CKM, CKMT2, CLK1, CLK2, CLK3, CLK4, CSK, CSNK1A1, CSNK1D, CSNK1E, CSNK1G1, CSNK1G2, CSNK1G3, CSNK2A1, CSNK2A2, DAPK1, DAPK2, DAPK3, DBF4, DCAKD, DCK, DDR2, DGKA, DGKB, DGKD, DGKE, DGKG, DGKH, DGKI, DGKK, DGKQ, DGKZ, DGUOK, DMPK, DTYMK, DYRK1A, DYRK1B, DYRK2, DYRK3, DYRK4, EGFR, EIF2AK3, EIF2AK4, EPHA1, EPHA10, EPHA2, EPHA3, EPHA4, EPHA5, EPHA6, EPHA7, EPHA8, EPHB1, EPHB2, EPHB3, EPHB4, EPHB6, ERBB2, ERBB3, ERBB4, ERN1, ETNK1, ETNK2, FASTK, FCSK, FER, FES, FGFR1, FGFR2, FGFR3, FGFR4, FGR, FLT1, FLT3, FLT4, FN3K, FN3KRP, FRK, FYN, GAK, GALK1, GALK2, GCK, GK, GK2, GNE, GRK1, GRK4, GRK5, GRK6, GRK7, GSK3A, GSK3B, GUCY2C, GUCY2D, GUCY2F, GUK1, HASPIN, HCK, HIPK1, HIPK2, HIPK3, HIPK4, HK1, HK2, HK3, HKDC1, HSPB8, HUNK, IGF1R, IKBKB, IKBKE, ILK, INSR, INSRR, IPMK, IRAK1, IRAK2, IRAK3, IRAK4, ITK, ITPK1, ITPKA, ITPKB, ITPKC, JAK1, JAK2, JAK3, KDR, KHK, KIT, KSR1, KSR2, LATS1, LATS2, LCK, LIMK1, LIMK2, LMTK1, LMTK2, LMTK3, LRRK1, LRRK2, LTK, LYN, MADD, MAK, MAP2K1, MAP2K2, MAP2K4, MAP2K5, MAP2K6, MAP2K7, MAP3K1, MAP3K10, MAP3K11, MAP3K12, MAP3K13, MAP3K14, MAP3K2, MAP3K20, MAP3K3, MAP3K4, MAP3K5, MAP3K6, MAP3K7, MAP3K8, MAP3K9, MAP4K1, MAP4K2, MAP4K3, MAP4K4, MAP4K5, MAPK1, MAPK10, MAPK11, MAPK12, MAPK13, MAPK14, MAPK3, MAPK4, MAPK6, MAPK7, MAPK8, MAPK9, MAPKAPK2, MAPKAPK3, MAPKAPK5, MARK1, MARK2, MARK3, MARK4, MAST1, MAST2, MAST3, MAST4, MASTL, MATK, MELK, MERTK, MET, MKNK1, MKNK2, MOS, MRC2, MST1R, MUSK, MVK, MYLK, MYLK2, MYO3A, MYO3B, NAGK, NEK1, NEK11, NEK2, NEK3, NEK4, NEK6, NEK7, NEK8, NEK9, NLK, NME1, NME3, NME4, NME5, NME6, NME7, NPR1, NPR2, NRK, NTRK1, NTRK2, NTRK3, OBSCN, OXSR1, PACSIN1, PAK1, PAK2, PAK3, PAK4, PAK6, PANK1, PANK2, PANK3, PANK4, PAPSS1, PASK, PCK1, PCK2, PDGFRA, PDGFRB, PDIK1L, PDK1, PDK2, PDK3, PDK4, PDPK1, PDXK, PFKFB1, PFKFB2, PFKFB3, PFKFB4, PFKL, PFKM, PFKP, PGK1, PGK2, PHKA1, PHKA2, PHKB, PHKG1, PHKG2, PIK3C3, PIK3CA, PIK3CB, PIK3CD, PIK3CG, PIK3R4, PIM1, PIM2, PIM3, PINK1, PIP5K1A, PIP5K1B, PIP5K1C, PIP5KL1, PKLR, PKMYT1, PKN1, PKN2, PKN3, PLK1, PLK2, PLK3, PLK4, PMVK, PNCK, PRKAA1, PRKAA2, PRKACA, PRKACB, PRKACG, PRKAR2A, PRKCA, PRKCD, PRKCE, PRKCG, PRKCH, PRKCI, PRKCQ, PRKCZ, PRKD1, PRKD2, PRKD3, PRKDC, PRKG1, PRKG2, PRKRA, PRKX, PRP4K, PRPS1, PRPS2, PSKH1, PSKH2, PTK2, PTK2B, PTK6, PTK7, PXK, RAF1, RBKS, RET, RFK, RIOK1, RIOK2, RIOK3, RIPK1, RIPK2, RIPK3, RIPK4, RNASEL, ROCK1, ROCK2, ROR1, ROR2, ROS1, RPS6KA1, RPS6KA2, RPS6KA3, RPS6KA4, RPS6KA5, RPS6KA6, RPS6KB1, RPS6KB2, RPS6KC1, RPS6KL1, RYK, SCYL1, SGK2, SIK2, SLK, SNRK, SPHK1, SPHK2, SRC, SRMS, SRPK1, SRPK2, STK10, STK11, STK16, STK17A, STK17B, STK24, STK25, STK3, STK31, STK32A, STK32B, STK32C, STK33, STK35, STK36, STK38, STK38L, STK39, STK4, STYK1, SYK, TAF1, TAF1L, TAOK1, TAOK2, TAOK3, TBK1, TEC, TEK, TESK1, TESK2, TEX14, TGFBR1, TGFBR2, TIE1, TK1, TK2, TLK1, TLK2, TNIK, TNK1, TNNI3K, TP53RK, TPK1, TRIB1, TRIB2, TRIB3, TRIM28, TRIM33, TRIO, TRPM6, TRPM7, TRRAP, TTBK1, TTBK2, TTK, TTN, TXK, TYK2, TYRO3, UCK1, UCKL1, UGP2, UHMK1, ULK1, ULK2, UNK, VRK1, VRK2, VRK3, WEE1, WHR1, XYLB, YES1, ZAP70

Column: 13046_2020_1750_MOESM7_ESM.xlsx-plk2fig1kegsingse16011-Table_S2_GSE16011
Caption: results showed that PLK2 was consistently down-regulated in these 2 databases (Fig. 1b, c; **Supplementary Table 2**)  Additional file 7: Supplementary Table 2. The differentially expressed kinases in GSE16011
Genes (525): AAK1, ABL1, ABL2, ACVR1, ACVR1B, ACVR1C, ACVR2B, ACVRL1, ADCK1, ADCK2, ADCK5, ADK, ADPGK, AK1, AK2, AK3, AK5, AK7, AKT1, AKT2, AKT3, ALK, ALPK1, ALPK3, AMHR2, ATM, ATR, AURKB, AURKC, AXL, BCKDK, BCR, BLK, BMP2K, BMPR1A, BMPR2, BMX, BRAF, BRD2, BRD3, BRD4, BRDT, BTK, BUB1, BUB1B, CALM1, CALM2, CALM3, CAMK1, CAMK1D, CAMK1G, CAMK2A, CAMK2B, CAMK2D, CAMK2G, CAMK2N1, CAMK4, CAMKK1, CAMKK2, CASK, CDC42BPA, CDC42BPB, CDC7, CDK10, CDK2, CDK3, CDK4, CDK5, CDK5R1, CDK6, CDK7, CDK8, CDK9, CDKL1, CDKL2, CDKL3, CDKL5, CDKN3, CERK, CERT1, CHEK1, CHEK2, CHKA, CHKB, CHUK, CILK1, CIT, CKB, CKM, CKMT2, CLK1, CLK2, CLK3, CLK4, CSK, CSNK1A1, CSNK1D, CSNK1E, CSNK1G1, CSNK1G2, CSNK1G3, CSNK2A1, CSNK2A2, DAPK1, DAPK2, DAPK3, DBF4, DCAKD, DCK, DDR1, DDR2, DGKA, DGKB, DGKE, DGKG, DGKH, DGKI, DGKQ, DGKZ, DGUOK, DMPK, DTYMK, DYRK1A, DYRK1B, DYRK2, DYRK3, DYRK4, EEF2K, EGFR, EIF2AK3, EIF2AK4, EPHA1, EPHA10, EPHA2, EPHA3, EPHA4, EPHA5, EPHA6, EPHA7, EPHA8, EPHB1, EPHB2, EPHB3, EPHB4, EPHB6, ERBB2, ERBB3, ERBB4, ERN1, ETNK1, ETNK2, FASTK, FCSK, FER, FES, FGFR1, FGFR2, FGFR3, FGFR4, FGR, FLT3, FLT4, FN3K, FN3KRP, FRK, FYN, GAK, GALK1, GALK2, GCK, GK, GK2, GNE, GRK4, GRK5, GRK6, GSK3A, GSK3B, GUCY2C, GUCY2D, GUCY2F, GUK1, HCK, HIPK1, HIPK2, HIPK3, HIPK4, HK1, HK2, HK3, HKDC1, HSPB8, HUNK, IKBKB, IKBKE, ILK, INSR, INSRR, IPMK, IRAK1, IRAK2, IRAK3, IRAK4, ITK, ITPK1, ITPKA, ITPKB, ITPKC, JAK1, JAK2, JAK3, KDR, KHK, KIT, KSR1, KSR2, LATS1, LATS2, LCK, LIMK1, LIMK2, LMTK1, LMTK2, LMTK3, LRRK1, LRRK2, LTK, LYN, MADD, MAK, MAP2K1, MAP2K2, MAP2K3, MAP2K4, MAP2K5, MAP2K6, MAP2K7, MAP3K1, MAP3K10, MAP3K11, MAP3K12, MAP3K13, MAP3K14, MAP3K2, MAP3K3, MAP3K4, MAP3K5, MAP3K6, MAP3K7, MAP3K8, MAP3K9, MAP4K1, MAP4K2, MAP4K3, MAP4K4, MAP4K5, MAPK1, MAPK10, MAPK11, MAPK12, MAPK13, MAPK14, MAPK3, MAPK4, MAPK6, MAPK7, MAPK8, MAPK9, MAPKAPK2, MAPKAPK3, MAPKAPK5, MARK1, MARK2, MARK3, MARK4, MAST1, MAST2, MAST3, MAST4, MASTL, MATK, MELK, MERTK, MET, MKNK1, MKNK2, MOS, MST1R, MUSK, MVK, MYLK, MYLK2, MYO3A, MYO3B, NAGK, NEK1, NEK11, NEK2, NEK3, NEK4, NEK6, NEK8, NEK9, NLK, NME1, NME3, NME4, NME5, NME6, NME7, NPR1, NPR2, NRK, NTRK1, NTRK2, NTRK3, OBSCN, OXSR1, PACSIN1, PAK1, PAK2, PAK3, PAK4, PAK6, PANK1, PANK2, PANK3, PANK4, PAPSS1, PASK, PCK1, PCK2, PDGFRA, PDGFRB, PDIK1L, PDK1, PDK2, PDK3, PDK4, PDPK1, PDXK, PFKFB1, PFKFB2, PFKFB3, PFKFB4, PFKL, PFKM, PFKP, PGK1, PGK2, PHKA1, PHKA2, PHKB, PHKG1, PHKG2, PI4K2B, PIK3C3, PIK3CA, PIK3CB, PIK3CD, PIK3CG, PIK3R4, PIM1, PIM2, PIM3, PINK1, PIP5K1A, PIP5K1B, PIP5K1C, PKLR, PKMYT1, PKN1, PKN2, PKN3, PLK1, PLK2, PLK3, PLK4, PMVK, PNCK, PRKAA1, PRKAA2, PRKACA, PRKACB, PRKACG, PRKAR2A, PRKCA, PRKCD, PRKCE, PRKCG, PRKCH, PRKCI, PRKCQ, PRKCZ, PRKD1, PRKD2, PRKD3, PRKDC, PRKG1, PRKG2, PRKRA, PRKX, PRP4K, PRPS1, PRPS2, PSKH1, PSKH2, PTK2, PTK2B, PTK6, PTK7, PXK, RAF1, RBKS, RET, RFK, RIOK1, RIOK2, RIOK3, RIPK1, RIPK2, RIPK3, RIPK4, RNASEL, ROCK2, ROR1, ROR2, ROS1, RPS6KA1, RPS6KA2, RPS6KA3, RPS6KA4, RPS6KA5, RPS6KA6, RPS6KB1, RPS6KB2, RPS6KC1, RPS6KL1, RYK, SCYL1, SGK2, SIK2, SLK, SMG1, SNRK, SPHK1, SPHK2, SRC, SRMS, SRPK1, SRPK2, STK10, STK11, STK16, STK17A, STK17B, STK24, STK25, STK3, STK31, STK32A, STK32B, STK32C, STK33, STK35, STK36, STK38, STK38L, STK39, STK4, STYK1, SYK, TAF1, TAF1L, TAOK1, TAOK2, TAOK3, TBK1, TEC, TEK, TESK1, TESK2, TEX14, TGFBR1, TGFBR2, TIE1, TK1, TK2, TLK1, TLK2, TNIK, TNK1, TNNI3K, TP53RK, TPK1, TRIB1, TRIB2, TRIB3, TRIM28, TRIM33, TRIO, TRPM6, TRPM7, TRRAP, TTBK1, TTBK2, TTK, TTN, TXK, UCK1, UCK2, UCKL1, UGP2, UHMK1, ULK1, ULK2, UNK, VRK1, VRK2, VRK3, WEE1, WHR1, XYLB, YES1, ZAP70

Column: 13046_2020_1750_MOESM8_ESM.xlsx-TCGAplk2gbmvsct-Table_S3_TCGA
Caption: Additional file 8: Supplementary Table 3. The differentially expressed kinases in TCGA GBM
Genes (548): AAK1, ABL1, ABL2, ACVR1, ACVR1B, ACVR1C, ACVR2B, ACVRL1, ADCK1, ADCK2, ADCK5, ADK, ADPGK, AK1, AK2, AK3, AK5, AK7, AKT1, AKT2, AKT3, ALK, ALPK1, ALPK2, ALPK3, AMHR2, ANKK1, ATM, ATR, AURKB, AURKC, AXL, BCKDK, BCR, BLK, BMP2K, BMPR1A, BMPR2, BMX, BRAF, BRD2, BRD3, BRD4, BRDT, BTK, BUB1, BUB1B, CALM1, CALM2, CALM3, CAMK1, CAMK1D, CAMK1G, CAMK2A, CAMK2B, CAMK2D, CAMK2G, CAMK2N1, CAMK4, CAMKK1, CAMKK2, CASK, CDC42BPA, CDC42BPB, CDC7, CDK10, CDK2, CDK3, CDK4, CDK5, CDK5R1, CDK6, CDK7, CDK8, CDK9, CDKL1, CDKL2, CDKL3, CDKL4, CDKL5, CDKN3, CERK, CERT1, CHEK1, CHEK2, CHKA, CHKB, CHUK, CILK1, CIT, CKB, CKM, CKMT2, CLK1, CLK2, CLK3, CLK4, COQ8B, CSK, CSNK1A1, CSNK1A1L, CSNK1D, CSNK1E, CSNK1G1, CSNK1G2, CSNK1G3, CSNK2A1, CSNK2A2, DAPK1, DAPK2, DAPK3, DBF4, DCAKD, DCK, DDR1, DDR2, DGKA, DGKB, DGKD, DGKE, DGKG, DGKH, DGKI, DGKK, DGKQ, DGKZ, DGUOK, DMPK, DTYMK, DYRK1A, DYRK1B, DYRK2, DYRK3, DYRK4, EEF2K, EGFR, EIF2AK3, EIF2AK4, EPHA1, EPHA10, EPHA2, EPHA3, EPHA4, EPHA5, EPHA6, EPHA7, EPHA8, EPHB1, EPHB2, EPHB3, EPHB4, EPHB6, ERBB2, ERBB3, ERBB4, ERN1, ETNK1, ETNK2, FASTK, FCSK, FER, FES, FGFR1, FGFR2, FGFR3, FGFR4, FGR, FLT1, FLT3, FLT4, FN3K, FN3KRP, FRK, FYN, GAK, GALK1, GALK2, GCK, GK, GK2, GNE, GRK1, GRK2, GRK3, GRK4, GRK5, GRK6, GRK7, GSK3A, GSK3B, GUCY2C, GUCY2D, GUCY2F, GUK1, HASPIN, HCK, HIPK1, HIPK2, HIPK3, HIPK4, HK1, HK2, HK3, HKDC1, HSPB8, HUNK, IGF1R, IKBKB, IKBKE, ILK, INSR, INSRR, IPMK, IRAK1, IRAK2, IRAK3, IRAK4, ITK, ITPK1, ITPKA, ITPKB, ITPKC, JAK1, JAK2, JAK3, KDR, KHK, KIT, KSR1, KSR2, LATS1, LATS2, LCK, LIMK1, LIMK2, LMTK1, LMTK2, LMTK3, LRRK1, LRRK2, LTK, LYN, MADD, MAK, MAP2K1, MAP2K2, MAP2K3, MAP2K4, MAP2K5, MAP2K6, MAP2K7, MAP3K1, MAP3K10, MAP3K11, MAP3K12, MAP3K13, MAP3K14, MAP3K2, MAP3K3, MAP3K4, MAP3K5, MAP3K6, MAP3K7, MAP3K8, MAP3K9, MAP4K1, MAP4K2, MAP4K3, MAP4K4, MAP4K5, MAPK1, MAPK10, MAPK11, MAPK12, MAPK13, MAPK14, MAPK3, MAPK4, MAPK6, MAPK7, MAPK8, MAPK9, MAPKAPK2, MAPKAPK3, MAPKAPK5, MARK1, MARK2, MARK3, MARK4, MAST1, MAST2, MAST3, MAST4, MASTL, MATK, MELK, MERTK, MET, MKNK1, MKNK2, MOS, MRC2, MST1R, MUSK, MVK, MYLK, MYLK2, MYO3A, MYO3B, NAGK, NEK1, NEK11, NEK2, NEK3, NEK4, NEK6, NEK7, NEK8, NEK9, NLK, NME1, NME2, NME3, NME4, NME5, NME6, NME7, NPR1, NPR2, NRK, NTRK1, NTRK2, NTRK3, OBSCN, OXSR1, PACSIN1, PAK1, PAK2, PAK3, PAK4, PAK5, PAK6, PANK1, PANK2, PANK3, PANK4, PAPSS1, PASK, PCK1, PCK2, PDGFRA, PDGFRB, PDIK1L, PDK1, PDK2, PDK3, PDK4, PDPK1, PDXK, PFKFB1, PFKFB2, PFKFB3, PFKFB4, PFKL, PFKM, PFKP, PGK1, PGK2, PHKA1, PHKA2, PHKB, PHKG1, PHKG2, PI4K2B, PIK3C3, PIK3CA, PIK3CB, PIK3CD, PIK3CG, PIK3R4, PIM1, PIM2, PIM3, PINK1, PIP5K1A, PIP5K1B, PIP5K1C, PIP5KL1, PKLR, PKMYT1, PKN1, PKN2, PKN3, PLK1, PLK2, PLK3, PLK4, PMVK, PNCK, PRKAA1, PRKAA2, PRKACA, PRKACB, PRKACG, PRKAR2A, PRKCA, PRKCD, PRKCE, PRKCG, PRKCH, PRKCI, PRKCQ, PRKCZ, PRKD1, PRKD2, PRKD3, PRKDC, PRKG1, PRKG2, PRKRA, PRKX, PRP4K, PRPS1, PRPS2, PSKH1, PSKH2, PTK2, PTK2B, PTK6, PTK7, PXK, RAF1, RBKS, RET, RFK, RIOK1, RIOK2, RIOK3, RIPK1, RIPK2, RIPK3, RIPK4, RNASEL, ROCK1, ROCK2, ROR1, ROR2, ROS1, RPS6KA1, RPS6KA2, RPS6KA3, RPS6KA4, RPS6KA5, RPS6KA6, RPS6KB1, RPS6KB2, RPS6KC1, RPS6KL1, RYK, SCYL1, SGK2, SIK2, SLK, SMG1, SNRK, SPHK1, SPHK2, SRC, SRMS, SRPK1, SRPK2, STK10, STK11, STK16, STK17A, STK17B, STK24, STK25, STK3, STK31, STK32A, STK32B, STK32C, STK33, STK35, STK36, STK38, STK38L, STK39, STK4, STYK1, SYK, TAF1, TAF1L, TAOK1, TAOK2, TAOK3, TBK1, TEC, TEK, TESK1, TESK2, TEX14, TGFBR1, TGFBR2, TIE1, TK1, TK2, TKFC, TLK1, TLK2, TNIK, TNK1, TNNI3K, TP53RK, TPK1, TRIB1, TRIB2, TRIB3, TRIM28, TRIM33, TRIO, TRPM6, TRPM7, TRRAP, TTBK1, TTBK2, TTK, TTN, TXK, TYK2, TYRO3, UCK1, UCK2, UCKL1, UGP2, UHMK1, ULK1, ULK2, UNK, VRK1, VRK2, VRK3, WEE1, WHR1, XYLB, YES1, ZAP70
